Paper: PMC13650508
Source: Rummagene, which extracts columns of genes from supplementary tables. Genes are given as human symbols even where the study used another organism, and not in the table's order.

Column: v1.xml-Table_1-Gene_name
Genes (5): SLC7A11, TP53, CHAC1, FTH1, GPX4
